Paper: PMC8421397
Source: Rummagene, which extracts columns of genes from supplementary tables. Genes are given as human symbols even where the study used another organism, and not in the table's order.

Column: 41467_2021_25614_MOESM3_ESM.xlsx-Supplementary_Data_1-Supplementary_Data_1
Caption: and also have the ability to regulate whole-body energy expenditure when modulated in the hypothalamus1**7**  Supplementary Data 1-11
Genes (2489): AARD, AASS, ABCA1, ABCA3, ABCA6, ABCA8, ABCB11, ABCB6, ABCC1, ABCC2, ABCC3, ABCD2, ABHD14A, ABHD15, ABHD17C, ABHD5, ABI3BP, ABL2, ABLIM1, ABRACL, ABTB3, ACAA2, ACACB, ACAD8, ACADM, ACADS, ACADVL, ACAN, ACAP1, ACAT2, ACER2, ACKR3, ACKR4, ACLY, ACO1, ACO2, ACOT1, ACOT2, ACOX1, ACSF2, ACSL1, ACSL4, ACSL5, ACSM3, ACSS1, ACSS2, ACTA2, ACTB, ACTG1, ACTG2, ACTN1, ACTN4, ACTR3, ACVR1C, ACVRL1, ACY1, ADA, ADA2, ADAM10, ADAM11, ADAM12, ADAM19, ADAM32, ADAM33, ADAMTS1, ADAMTS12, ADAMTS15, ADAMTS16, ADAMTS18, ADAMTS2, ADAMTS4, ADAMTS5, ADAMTS9, ADAMTSL1, ADAMTSL4, ADAP1, ADCY1, ADCY4, ADCY5, ADCY7, ADCYAP1, ADGRA2, ADGRD1, ADGRG6, ADGRL4, ADH1A, ADH1B, ADHFE1, ADIPOQ, ADIPOR2, ADIRF, ADM, ADM2, ADORA1, AEBP1, AFAP1, AFAP1L1, AFF3, AGA, AGBL2, AGPAT2, AGT, AGTR1, AHNAK2, AIFM1, AIFM2, AJUBA, AK4, AKAP12, AKAP5, AKR1C1, AKR1C2, AKR1C3, ALAS1, ALCAM, ALDH1A3, ALDH1B1, ALDH1L1, ALDH3A2, ALDH3B2, ALDH4A1, ALDH5A1, ALDH6A1, ALDH9A1, ALDOA, ALDOC, ALOX15B, ALPK2, ALPK3, ALS2CL, AMIGO2, AMOT, AMOTL2, AMPH, AMY2B, ANG, ANGPT1, ANGPT4, ANGPTL1, ANGPTL2, ANGPTL4, ANGPTL5, ANGPTL8, ANK1, ANK2, ANKDD1A, ANKLE2, ANKRD1, ANKRD11, ANKRD13B, ANKRD37, ANKRD53, ANKRD6, ANKRD9, ANLN, ANO3, ANP32E, ANPEP, ANTXR2, ANXA1, ANXA2, ANXA3, ANXA5, ANXA8, ANXA8L1, AOC2, AOC3, AOPEP, AOX1, AP3B2, APBA1, APCDD1, APCDD1L, APLN, APMAP, APOB, APOC1, APOD, APOE, APOL1, APOL2, APOL3, APOL4, APOLD1, AQP11, AQP3, AQP7, AR, ARC, AREG, ARG2, ARHGAP11A, ARHGAP19, ARHGAP20, ARHGAP23, ARHGAP28, ARHGAP31, ARHGAP35, ARHGAP6, ARHGAP9, ARHGEF26, ARHGEF28, ARHGEF37, ARHGEF6, ARK2C, ARL4C, ARL5B, ARMC12, ARMC9, ARNT2, ARPC1B, ARPC5, ARSI, ARSJ, ASAP2, ASB13, ASF1B, ASIC1, ASNS, ASPA, ASPHD1, ASPM, ASPN, ASPNAT, ASPRV1, ASS1, ATF3, ATF5, ATG101, ATP13A2, ATP13A3, ATP1A2, ATP1B1, ATP2A2, ATP2B1, ATP5F1A, ATP5F1B, ATP5MC3, ATP6V1B1, ATP8B1, ATP8B4, ATXN1, AURKA, AURKB, AVIL, AXIN2, AXL, AZGP1, B3GALNT1, B3GALT2, B4GALT1, BACH1, BAG2, BAIAP2L1, BAMBI, BANK1, BBOX1, BCAP29, BCAP31, BCAR1, BCAT1, BCKDHB, BCL2, BCL2L11, BCL3, BCL6, BCO2, BCOR, BDKRB1, BDKRB2, BDNF, BEX1, BHLHE40, BHLHE41, BICC1, BIRC3, BIRC5, BMAL2, BMERB1, BMP4, BMPR1B, BNC1, BOK, BPHL, BRCA2, BRINP2, BRIP1, BRSK1, BRSK2, BSCL2, BST1, BST2, BTD, BTG1, BUB1, BUB1B, C11orf96, C12orf75, C14orf132, C14orf180, C16orf89, C17orf107, C19orf12, C1GALT1, C1GALT1C1, C1QTNF1, C1QTNF2, C1QTNF7, C1R, C1S, C1orf115, C1orf198, C1orf21, C2CD2, C2orf72, C4B, C5, C6, C6orf132, C7, CA12, CA5B, CABLES1, CACNA1G, CACNB4, CADM3, CALB2, CALCRL, CALHM5, CALM2, CAMK1, CAMK1D, CAP1, CAP2, CAPN3, CAPZB, CARD10, CARD11, CARD16, CARD9, CARMIL1, CARS1, CASKIN1, CASP1, CASQ2, CASS4, CASZ1, CAT, CATSPERE, CAV1, CAV2, CAVIN1, CAVIN2, CAVIN3, CBX7, CCDC154, CCDC171, CCDC191, CCDC39, CCDC40, CCDC69, CCDC71L, CCDC78, CCDC80, CCDC85A, CCDC85C, CCDC89, CCDC9B, CCIN, CCL2, CCN1, CCN2, CCN4, CCN5, CCNB2, CCND1, CCND2, CCNH, CCR10, CD163L1, CD200, CD274, CD302, CD34, CD36, CD55, CD72, CD83, CD96, CDA, CDAN1, CDC14A, CDC20, CDC42EP1, CDC42EP2, CDC42EP3, CDC42EP5, CDC45, CDC50B, CDC7, CDCA7, CDCA8, CDCP1, CDH11, CDH13, CDH15, CDH18, CDH2, CDH22, CDH24, CDH4, CDK15, CDK6, CDK7, CDKN1C, CDKN2C, CDO1, CDON, CEBPA, CEBPG, CELF2, CELSR2, CEMIP, CEND1, CENPF, CENPW, CEP44, CEP55, CEP68, CES1, CFD, CFHR1, CFI, CFL1, CFL2, CFLAR, CGNL1, CH25H, CHAC1, CHCHD10, CHD7, CHI3L2, CHKA, CHML, CHMP1B, CHN2, CHP1, CHRDL1, CHRM2, CHST2, CHST7, CIDEC, CIT, CITED1, CITED4, CKAP2L, CKAP4, CKMT2, CLCA2, CLCF1, CLCN4, CLDN1, CLDN11, CLDN12, CLDN23, CLDND2, CLEC14A, CLEC3B, CLIC1, CLIC3, CLIC4, CLIP1, CLK4, CLMN, CLSTN2, CLU, CLUH, CMBL, CMKLR1, CMKLR2, CMYA5, CNN1, CNN2, CNR1, CNTFR, CNTN3, CNTNAP1, CNTNAP2, CNTNAP3B, COL11A1, COL12A1, COL13A1, COL14A1, COL15A1, COL16A1, COL18A1, COL1A1, COL21A1, COL24A1, COL4A5, COL4A6, COL5A3, COL8A1, COL8A2, COLEC12, COMMD7, COMP, COPS8, COQ8A, CORO6, COTL1, COX5A, CPA2, CPA4, CPB1, CPE, CPM, CPNE2, CPT2, CPXM1, CPZ, CRABP2, CRACR2A, CRACR2B, CREB3L1, CREG1, CRELD1, CRIM1, CRIP2, CRISPLD2, CRLF1, CS, CSAD, CSDC2, CSF1, CSMD2, CSPG4, CSPG5, CSRNP1, CSRP1, CSRP2, CST3, CSTF2T, CTH, CTHRC1, CTNNAL1, CTSK, CTSL, CTTNBP2NL, CTXN1, CUBN, CUL4B, CUTC, CX3CL1, CXCL1, CXCL12, CXCL14, CXCL2, CXCL3, CXCL5, CXCL6, CXCL8, CYB561, CYB5A, CYBRD1, CYC1, CYCS, CYFIP2, CYLD, CYP1B1, CYP26B1, CYP2S1, CYP4B1, CYP4F12, CYTL1, DAAM1, DAB1, DAB2, DACT1, DAP, DAPK1, DAPK3, DARS2, DAW1, DBI, DBNDD1, DBNDD2, DBT, DCLK1, DCLK2, DCLK3, DCN, DCUN1D3, DCXR, DDAH1, DDIT4L, DDTL, DECR1, DEF6, DEK, DENND2A, DENND2B, DEPDC1, DEPP1, DEPTOR, DGAT1, DGAT2, DGCR6, DHCR24, DHCR7, DHDDS, DHRS11, DHRS3, DHRS9, DHTKD1, DIAPH1, DIAPH3, DIO2, DIRAS2, DIXDC1, DKK1, DKK3, DLAT, DLD, DLGAP5, DLL1, DLX2, DMD, DMKN, DMTN, DNAH5, DNAJC12, DNAJC22, DNAJC25, DNM1, DOCK11, DOCK2, DOCK4, DOCK6, DOCK9, DOK3, DOK5, DPEP1, DPF3, DPP4, DPT, DPYSL3, DPYSL4, DRAM1, DRC10, DRC3, DSE, DSP, DSTN, DTD1, DTL, DTNA, DTX1, DTX4, DUS2, DUSP14, DUSP4, DUSP5, DUSP6, DYNC2I2, DYNLT4, DYSF, E2F7, EBF1, EBF2, EBI3, EBP, ECE2, ECH1, ECHDC1, ECHDC3, ECHS1, ECM2, EDIL3, EDNRA, EDNRB, EEPD1, EFCAB3, EFEMP1, EFEMP2, EFNA1, EFNB1, EFNB3, EGFLAM, EGR2, EHBP1, EHBP1L1, EHD1, EHD3, EHD4, EIF4EBP1, EIF4EBP2, ELANE, ELAPOR1, ELF4, ELN, ELOVL2, ELOVL3, ELOVL5, EMC3, EMP1, EMP3, EMX2, ENAH, ENC1, ENG, ENGASE, ENPP1, ENPP2, ENTPD7, EOLA1, EPB41, EPB41L2, EPB41L4B, EPG5, EPGN, EPHA2, EPHA4, EPHA5, EPHB2, EPHB6, EPHX1, EPOP, EPPK1, EPRS1, EPS8, EPS8L2, EPSTI1, ERBB3, ERCC2, ERCC6, ERF, ERRFI1, ERV3-1, ESM1, ESR1, ESRRA, ETFA, ETFB, ETFDH, ETS1, ETV1, ETV4, ETV5, EVA1A, EVA1C, EXOC3L1, EXT1, EYA2, EZH1, EZR, F2R, F5, FAAH, FABP4, FABP5, FADS1, FADS3, FAM107A, FAM117B, FAM13A, FAM13C, FAM149A, FAM167A, FAM167B, FAM171A2, FAM180A, FAM20A, FAM20C, FAM47E-STBD1, FAM89A, FANCE, FAR2, FASN, FAT2, FAT4, FAXDC2, FBLIM1, FBLL1, FBLN1, FBLN5, FBN1, FBN2, FBXO32, FCGBP, FCGRT, FCHO1, FCN1, FCRLA, FDPS, FFAR3, FFAR4, FGD3, FGF1, FGF14, FGF18, FGF2, FGF5, FGF7, FGL2, FGR, FHL1, FHL2, FIBCD1, FIBIN, FILIP1L, FITM2, FKBP5, FLI1, FLNA, FLNC, FLRT1, FLRT2, FLVCR2, FMN1, FMNL1, FMO2, FMO3, FNDC4, FOSB, FOSL1, FOXC2, FOXE1, FOXL1, FOXM1, FOXO1, FOXP1, FOXRED2, FPR1, FRAS1, FRMD3, FRMD5, FRMD6, FRMPD4, FRY, FSCN1, FSD1, FST, FSTL1, FSTL3, FTL, FTSJ1, FUCA1, FUT8, FXYD1, FYB1, FZD1, FZD4, FZD5, FZD6, FZD7, FZD9, G0S2, GAA, GADD45B, GADD45G, GALNT10, GALNT11, GALNT15, GALNT3, GALNT5, GAPDHS, GARRE1, GAS1, GAS2L2, GAS6, GAS7, GASK1A, GASK1B, GATA6, GBE1, GBGT1, GBP1, GBP3, GBP4, GCH1, GCHFR, GCLC, GCLM, GCNT1, GCOM1, GCSH, GDAP1, GDF15, GDNF, GEM, GFPT2, GFRA1, GGT5, GHR, GIPC1, GIPR, GJC2, GK5, GLA, GLDN, GLI1, GLI2, GLI4, GLIPR1, GLIPR2, GLIS2, GLIS3, GLS, GLT8D2, GLUD2, GLUL, GM2A, GNB4, GNG2, GP1BB, GPAM, GPATCH11, GPBAR1, GPC1, GPC4, GPC6, GPD1, GPD1L, GPER1, GPNMB, GPR137B, GPR153, GPR162, GPR176, GPRC5A, GPRC5B, GPSM3, GPT, GPT2, GPX3, GRAMD1B, GRAMD2B, GRAP, GRB14, GREM1, GREM2, GRHL1, GRIA1, GRIA3, GRK3, GRPEL1, GSDME, GSN, GSR, GSTA4, GSTM2, GSTM3, GSTM5, GSTO2, GSTZ1, GTSE1, GUCY1A2, GYG2, GYS1, H1-2, H2AC19, H2BC21, H2BC5, HACD2, HACD4, HADH, HADHA, HADHB, HAGHL, HAPLN1, HAS1, HAS2, HAS3, HAVCR2, HBEGF, HCAR2, HDGFL3, HEBP2, HECW2, HEG1, HEPACAM, HERC6, HERPUD1, HES1, HES4, HES7, HEXD, HEY1, HEYL, HGF, HHIP, HIBCH, HIF1A, HIF3A, HILPDA, HIPK2, HIVEP1, HIVEP2, HIVEP3, HK2, HLA-DMA, HLX, HMCN1, HMGN5, HMOX1, HOXB9, HP, HPD, HPDL, HPGD, HPSE, HRH1, HROB, HSD11B1, HSD11B2, HSD17B12, HSD17B4, HSDL2, HSP90B1, HSPA13, HSPA4L, HSPA5, HSPB2, HSPB6, HSPB7, HSPD1, HTR2A, HTRA3, HVCN1, HYI, ICA1, ICAM1, ID1, ID2, ID3, IDH1, IDI1, IDUA, IER2, IER3, IER5, IFFO1, IFI27, IFI30, IFIT1, IFIT2, IFIT3, IFITM2, IFT81, IFT88, IGDCC4, IGF1, IGF2, IGFBP2, IGFBP3, IGFBP4, IGFBP5, IGFBP6, IGFBP7, IGFBPL1, IGFLR1, IGFN1, IKBKE, IKZF2, IL11, IL11RA, IL16, IL17RC, IL17RD, IL17RE, IL18R1, IL1A, IL1B, IL1R1, IL20RB, IL21R, IL27RA, IL32, IL4R, IL6, IL6R, IL7R, IMPA2, ING2, ING5, INHBA, INHBB, INHBE, INKA1, INMT, INPP4B, INPP5J, INSIG1, INSYN1, INTS6L, IQCJ-SCHIP1, IQCK, IQGAP1, IQGAP3, IRAG1, IRF4, IRF6, IRS2, ISG20, ISLR, ISOC1, ITGA10, ITGA11, ITGA2, ITGA3, ITGA4, ITGA5, ITGA6, ITGA7, ITGA9, ITGAV, ITGB8, ITGBL1, ITIH1, ITIH4, ITIH5, ITPKB, ITPKC, ITPR1, ITPR3, ITPRIP, IZUMO4, JADE2, JAG2, JAGN1, JAK2, JAKMIP3, JHY, JMJD6, JPH2, JUNB, KAT2A, KAZALD1, KAZN, KBTBD6, KBTBD8, KCNAB1, KCNB1, KCND1, KCND2, KCNE4, KCNG1, KCNIP2, KCNIP3, KCNK2, KCNK3, KCNK6, KCNK7, KCNMA1, KCNQ5, KCNS2, KCTD16, KCTD20, KHK, KIAA0408, KIAA1549L, KIF14, KIF18A, KIF18B, KIF20A, KIF21A, KIF23, KIF24, KIF26B, KIF2C, KIF4A, KIF7, KIFC1, KIFC2, KIFC3, KIRREL3, KITLG, KLB, KLF10, KLF15, KLF2, KLF4, KLF5, KLF7, KLHDC7B, KLHDC8B, KLHL10, KLHL15, KLHL23, KLHL25, KLHL5, KLRG1, KRABD2, KRAS, KRT14, KRT18, KRT19, KRT34, KRT7, KRT77, KRT79, KRT8, KRT81, KRTAP1-5, KRTAP2-3, KY, LACC1, LAIR1, LAMA2, LAMA3, LAMA4, LAMB1, LAMC2, LAMP2, LAMP3, LASP1, LBP, LBR, LCNL1, LCTL, LDHB, LDHD, LDLRAD3, LEP, LETM1, LETMD1, LFNG, LGALS1, LGALS12, LGI4, LGMN, LGR4, LIF, LIMCH1, LIMS2, LIPE, LIPM, LMNB1, LMO3, LMO7, LNP1, LNPEP, LONP1, LONRF3, LOX, LOXL1, LOXL2, LOXL3, LOXL4, LPAR1, LPAR6, LPCAT3, LPIN1, LPL, LPXN, LRFN1, LRP4, LRP8, LRRC1, LRRC15, LRRC17, LRRC2, LRRC20, LRRC45, LRRC49, LRRC61, LRRC71, LRRC8B, LRRFIP1, LRRK2, LRRN3, LRRN4CL, LSAMP, LTBP1, LTBP2, LTC4S, LUC7L3, LURAP1L, LVRN, LXN, LY6K, LY9, LYNX1, LYPD1, LYST, LZTS1, MACF1, MACIR, MADD, MAF, MAFF, MAFK, MAGI1, MALL, MAMDC2, MAMDC4, MAML3, MAMLD1, MAN1A1, MAN1C1, MANEA, MANEAL, MAOA, MAOB, MAP2K6, MAP3K7CL, MAP7, MAP9, MAPK10, MAPK13, MAPK8IP2, MARCKS, MARCKSL1, MARS2, MASP1, MAST4, MATN3, MB21D2, MBOAT2, MCAM, MCM8, MCRIP2, MCU, MCUB, MDH1, ME1, MEAK7, MECR, MEDAG, MEGF6, MEGF9, MELTF, MESP1, MET, METRN, METRNL, METTL21C, MEX3B, MFAP2, MFAP4, MFSD2A, MGAM, MGARP, MGAT3, MGAT4C, MGLL, MGP, MGST1, MGST3, MICAL2, MICB, MINAR1, MINDY2, MINDY4, MKI67, MLXIPL, MLYCD, MMAB, MMD, MME, MMP1, MMP14, MMP15, MMP16, MMP19, MMP23B, MMP28, MMP3, MOGAT1, MOK, MPC1, MPC2, MRAP, MRAS, MRC2, MRO, MROH6, MRPL12, MRPL23, MRPL34, MSN, MSR1, MST1, MSX1, MT1A, MT1E, MT1F, MT1G, MT1M, MT1X, MT2A, MTCH2, MTCL1, MTERF2, MTFP1, MTHFD1, MTHFD1L, MTHFD2, MTMR10, MTURN, MUC1, MVD, MVK, MXRA5, MXRA7, MYADM, MYBL2, MYC, MYCT1, MYH10, MYH14, MYH15, MYH9, MYL12A, MYL12B, MYL3, MYL9, MYLIP, MYLK, MYO10, MYO1B, MYO1D, MYO1E, MYO7B, MYOCD, MYOM1, MYPN, NAA50, NALCN, NAMPT, NAP1L3, NAPRT, NCAPG, NCEH1, NCKAP5, NCOA3, NDRG1, NDRG2, NEBL, NEDD9, NEGR1, NEK10, NEK11, NEK2, NEK7, NEO1, NET1, NETO2, NEURL1B, NEXN, NFE2L1, NFIA, NFIL3, NFKB2, NGF, NHERF2, NHLH1, NHSL2, NIBAN1, NID1, NIPA1, NIPAL3, NKD2, NLGN3, NLRP1, NMB, NMI, NMNAT2, NMUR1, NNAT, NNMT, NOCT, NOTCH3, NPAS1, NPIPA7, NPR1, NPTXR, NPY2R, NQO2, NR1D2, NR1H3, NR2F1, NR4A1, NR4A2, NR4A3, NRARP, NRAS, NRCAM, NREP, NRG1, NRK, NRN1, NRXN2, NRXN3, NSDHL, NT5C2, NT5E, NT5M, NTAN1, NTM, NTN4, NTNG1, NTRK2, NTRK3, NUAK1, NUAK2, NUCB2, NUDT14, NUDT16, NUDT17, NUDT8, NUPR1, NUSAP1, NXN, NXPH4, NYNRIN, OAS2, OAS3, OASL, OCIAD2, OGN, OLAH, OLFM2, OLFML1, OLFML2A, OLFML2B, OLFML3, OMD, OPCML, OPRL1, OSBPL11, OSBPL3, OSGEPL1, OSGIN1, OSR1, OSR2, OTOGL, OVGP1, OXCT2, P2RX5, P2RX6, P2RX7, P2RY12, P2RY6, P3H2, P4HA1, P4HB, PACS1, PACSIN2, PAFAH1B3, PAG1, PALD1, PALLD, PALM, PALMD, PAMR1, PAPPA2, PARD3B, PAWR, PBK, PC, PCBP3, PCCA, PCCB, PCDH1, PCDH10, PCDH7, PCDHAC2, PCK1, PCK2, PCNX1, PCSK1, PCSK7, PCYOX1, PDCD1LG2, PDE11A, PDE1A, PDE1B, PDE1C, PDE3B, PDE4B, PDE4D, PDE5A, PDE8B, PDGFC, PDGFD, PDGFRB, PDHA1, PDHX, PDIA3, PDK1, PDK3, PDK4, PDLIM1, PDLIM2, PDLIM3, PDLIM7, PDP1, PDP2, PDSS1, PDXK, PDZD2, PDZK1, PEAK1, PEAR1, PECR, PEG10, PEMT, PENK, PER2, PEX19, PFKFB1, PFKFB3, PFKFB4, PFKP, PFN1, PGBD3, PGD, PGM1, PGRMC1, PHACTR2, PHGDH, PHLDA1, PHLDA2, PHLDB1, PHYH, PHYHD1, PI16, PICK1, PID1, PIERCE2, PIGZ, PIK3C2B, PIK3IP1, PIK3R1, PILRA, PILRB, PIM1, PIM3, PIMREG, PIP4K2A, PIP4K2C, PIP5K1A, PIP5KL1, PIR, PISD, PITPNC1, PKD1L2, PKD2L1, PKDCC, PKM, PKMYT1, PKNOX2, PKP2, PKP4, PLA2G2A, PLA2G4C, PLA2G6, PLAAT3, PLAAT5, PLAC9, PLAT, PLAU, PLAUR, PLCB1, PLCB4, PLCD4, PLCL1, PLEC, PLEK2, PLEKHA2, PLEKHA6, PLEKHA7, PLEKHG4, PLEKHG6, PLEKHH1, PLEKHH2, PLEKHN1, PLEKHO2, PLIN1, PLIN2, PLIN4, PLIN5, PLK1, PLK2, PLK3, PLK4, PLPP1, PLPP3, PLS3, PLSCR4, PLTP, PLXNA4, PLXND1, PMAIP1, PML, PMP22, PNPLA2, PNPLA3, PNPLA7, PODNL1, PODXL2, POLN, POMGNT2, POR, POSTN, POT1, POU2F2, PPARG, PPARGC1B, PPFIBP2, PPIF, PPIP5K1, PPL, PPM1E, PPP1R13L, PPP1R14A, PPP1R15A, PPP1R18, PPP1R1A, PPP1R1B, PPP1R3C, PPP1R3E, PPP1R3G, PPP1R9A, PPP2R1B, PRAG1, PRAM1, PRC1, PRDX2, PRDX6, PRELID2, PRELP, PREX1, PRG4, PRICKLE1, PRICKLE2, PRICKLE4, PRKAR2B, PRKCI, PRKD1, PRKG1, PRMT7, PROCR, PRODH, PRPS1, PRPS2, PRR15, PRR16, PRR33, PRR5, PRR5L, PRRT2, PRRT4, PRRX2, PRSS12, PRSS3, PRSS50, PRUNE2, PRXL2A, PSAT1, PSD, PSD3, PSG1, PSG4, PSG5, PSORS1C1, PSPH, PTCHD4, PTGDR2, PTGDS, PTGER1, PTGER2, PTGER3, PTGER4, PTGES, PTGIR, PTGIS, PTGR1, PTGS2, PTH1R, PTMA, PTN, PTP4A1, PTPA, PTPN14, PTPN9, PTPRB, PTPRD, PTPRF, PTPRG, PTPRH, PTPRJ, PTPRN, PTPRQ, PTPRS, PTPRU, PTPRZ1, PVR, PWWP2B, PYCR1, PYGB, QPRT, QSOX1, RAB20, RAB27A, RAB32, RAB33A, RAB39B, RAB3B, RAB3IL1, RAB8B, RAC2, RAC3, RAI14, RALGPS2, RAMP1, RAMP2, RAPH1, RARB, RARRES1, RARRES2, RASD1, RASGRP1, RASL10B, RASL11B, RASSF2, RASSF4, RASSF5, RASSF7, RASSF9, RBBP8, RBKS, RBM24, RBM3, RBM38, RBP1, RBP4, RBPMS, RCAN1, RCN3, RCOR2, RDH5, REEP6, RELB, RELN, RELT, REN, RERG, RET, RETREG1, RETSAT, REV3L, REXO2, RFLNA, RFTN2, RFX8, RGCC, RGL3, RGMA, RGS2, RGS4, RHBDF2, RHOC, RHOF, RHOJ, RHOU, RIDA, RILP, RIMS1, RIMS3, RIMS4, RIN2, RIN3, RIPOR3, RNASE4, RND3, RNF125, RNF144B, RNF157, RNF19B, RNF207, RNPC3, ROBO4, ROCK2, ROR1, RP1, RPL22L1, RPS6KA1, RPS6KA6, RPUSD3, RRAD, RRBP1, RRM2, RSPO1, RSPO3, RTL9, RTN4RL1, RUNX1, RUNX1T1, RUNX2, RUSC2, RXRA, RXRG, S100A1, S100A16, S100A3, S100B, S1PR3, SAA1, SACK1D, SACK1G, SACS, SALL4, SAMD11, SAMD12, SAMD3, SAMD4A, SAMD9L, SAMHD1, SAMM50, SAPCD2, SAT1, SAXO2, SAXO4, SBSN, SCAMP5, SCARA5, SCARB1, SCD, SCD5, SCG2, SCG5, SCN4A, SCN7A, SCN9A, SCRG1, SCRN2, SCUBE3, SDC1, SDSL, SEC11C, SEC14L5, SEC24D, SEC31B, SEC61G, SEL1L3, SELENBP1, SELENOP, SELP, SELPLG, SEMA3C, SEMA3D, SEMA3F, SEMA3G, SEMA5B, SEMA6C, SEMA6D, SEMA7A, SERAC1, SERBP1, SERPINA3, SERPINB2, SERPINB7, SERPINB8, SERPINE1, SERPINE2, SERPINF1, SERPINF2, SERPING1, SERPINI1, SERTAD1, SERTAD4, SESN1, SESN3, SESTD1, SETBP1, SETMAR, SEZ6L2, SFRP1, SFRP2, SGCD, SGCG, SGK1, SGK2, SGPL1, SH2B3, SH2D3C, SH2D4A, SH2D5, SH3BP4, SH3D19, SH3RF1, SH3RF2, SH3TC1, SHANK2, SHB, SHBG, SHC1, SHC2, SHC3, SHCBP1, SHMT1, SHMT2, SHROOM3, SHTN1, SIK1, SIK2, SIM1, SIPA1L1, SIRPA, SIRPB1, SIRT4, SIX1, SIX2, SKIL, SLC12A8, SLC14A1, SLC16A14, SLC16A3, SLC16A4, SLC19A1, SLC19A2, SLC19A3, SLC1A1, SLC1A3, SLC1A4, SLC20A2, SLC22A12, SLC22A15, SLC22A23, SLC22A3, SLC22A31, SLC22A4, SLC25A1, SLC25A13, SLC25A18, SLC25A20, SLC25A22, SLC25A25, SLC25A45, SLC25A5, SLC26A6, SLC27A1, SLC27A3, SLC29A4, SLC2A12, SLC2A13, SLC2A14, SLC2A3, SLC2A4, SLC2A6, SLC38A1, SLC38A2, SLC38A4, SLC38A5, SLC39A10, SLC40A1, SLC41A2, SLC45A4, SLC48A1, SLC4A7, SLC6A6, SLC6A9, SLC7A1, SLC7A10, SLC7A11, SLC7A14, SLC7A2, SLC7A5, SLC7A6, SLC7A8, SLC8A1, SLC9A3, SLC9A7, SLC9A9, SLFN5, SLIT2, SLIT3, SLITRK1, SLPI, SMAD3, SMAD7, SMARCD2, SMCO3, SMIM14, SMIM43, SMOC1, SMOC2, SMPD3, SMS, SMURF2, SNAI1, SNED1, SNN, SNTB1, SNX10, SNX24, SNX25, SNX32, SOBP, SOCS2, SOCS5, SOCS6, SOD2, SOD3, SORBS1, SORBS2, SORBS3, SORCS2, SORT1, SOS1, SPAG8, SPARCL1, SPATA13, SPC25, SPESP1, SPHK1, SPOCD1, SPRED2, SPRED3, SPRY1, SPRY4, SPTBN2, SPTSSA, SQOR, SRCIN1, SREBF1, SRGAP3, SRGN, SRPX, SRPX2, SRXN1, SSBP2, SSH1, SSH2, SSTR1, SSTR3, SSX2IP, ST3GAL2, ST3GAL4, ST8SIA1, STAC, STAMBPL1, STAR, STARD10, STARD4, STARD8, STARD9, STAT4, STAT5A, STC1, STC2, STEAP1, STIM1, STING1, STK32B, STK4, STOM, STON1-GTF2A1L, STOX1, STRA6, STUM, STX11, STXBP2, STXBP6, SUGCT, SULF1, SULF2, SULT1A1, SULT1E1, SUOX, SUSD1, SUSD2, SUSD3, SVEP1, SVIL, SWAP70, SYBU, SYN1, SYNE1, SYNE2, SYNGR2, SYNJ2, SYPL2, SYT11, SYT12, SYT15, SYTL3, SYTL4, TACC2, TAFA2, TAGLN, TAGLN2, TAMALIN, TARBP1, TARS1, TBC1D16, TBC1D2, TBC1D8, TBXAS1, TCEA1, TCEAL1, TCEAL4, TCF19, TCF7, TDP2, TDRD7, TDRKH, TEAD3, TEAD4, TECR, TEK, TENM2, TENM3, TENM4, TES, TET3, TFAP2A, TFPI, TFPI2, TFRC, TGFB1I1, TGFB3, TGFBI, TGFBR1, TGFBR3, TGIF1, TGIF2-RAB5IF, TGM2, THAP2, THBD, THBS1, THBS2, THBS3, THEM6, THEMIS2, THRB, THRSP, THSD1, THSD4, TICRR, TIMP3, TIMP4, TINAGL1, TIPARP, TK1, TKT, TLCD2, TLCD4, TLDC2, TLE1, TLE2, TLE3, TLE4, TLE6, TLL2, TLN2, TM4SF1, TM6SF1, TM7SF2, TMC2, TMC4, TMC6, TMED5, TMEFF2, TMEM100, TMEM106C, TMEM130, TMEM131L, TMEM132A, TMEM132B, TMEM132C, TMEM135, TMEM140, TMEM143, TMEM144, TMEM150C, TMEM154, TMEM158, TMEM164, TMEM170B, TMEM171, TMEM178B, TMEM184A, TMEM200A, TMEM217, TMEM237, TMEM245, TMEM25, TMEM255B, TMEM256, TMEM35A, TMEM37, TMEM38B, TMEM45A, TMEM47, TMEM51, TMEM53, TMEM59L, TMEM64, TMEM86A, TMEM87B, TMEM88, TMOD1, TMPO, TMPRSS5, TMT1A, TMT1B, TMTC1, TNC, TNFAIP2, TNFAIP6, TNFRSF10D, TNFRSF11B, TNFRSF12A, TNFRSF19, TNFRSF21, TNFSF10, TNFSF13B, TNIK, TNNT1, TNNT3, TNS3, TNXB, TOB2, TOP2A, TOR4A, TPD52L1, TPGS2, TPM1, TPM2, TPM3, TPM4, TPRG1, TPX2, TRABD2A, TRAF1, TRAF5, TRAM2, TRAP1, TRARG1, TRHDE, TRIB1, TRIB3, TRIM14, TRIM35, TRIM46, TRIM47, TRIM52, TRIM59, TRIM73, TRIOBP, TRNP1, TROAP, TRPC4, TRPV2, TSC22D1, TSC22D3, TSEN15, TSKU, TSPAN11, TSPAN14, TSPAN15, TSPAN18, TSPAN33, TSPAN4, TSPYL2, TST, TTC14, TTC32, TTC38, TTC39C, TTLL12, TTLL7, TTPAL, TUBA1A, TUBA1B, TUBA1C, TUBB, TUBB2A, TUBB2B, TUBB6, TUFT1, TXLNB, TXLNG, TXNDC16, TXNIP, TXNRD1, TYRO3, TYSND1, UACA, UAP1L1, UBASH3B, UBE2C, UCHL1, UCP2, UGCG, ULBP1, ULBP2, UNC13D, UNC5B, UNC79, UNG, UPP1, UQCRC1, UQCRC2, UQCRFS1, UQCRH, USP18, USP2, USP33, UXS1, VAMP1, VASN, VASP, VAT1L, VCAM1, VCL, VDR, VEGFA, VEGFC, VEGFD, VGLL3, VIM, VIT, VKORC1L1, VPS37C, VSIG10L, VTN, VWCE, VXN, WARS1, WASF3, WDCP, WDR1, WDR19, WIPI1, WLS, WNT2, WNT2B, WNT5A, WWC1, WWP2, XAF1, XBP1, XPNPEP2, YARS1, YBX2, YDJC, YPEL1, YPEL4, YWHAH, ZBED3, ZBTB16, ZBTB39, ZC3H12A, ZCCHC18, ZCCHC24, ZDHHC13, ZDHHC9, ZEB2, ZFHX4, ZFP14, ZFP36L2, ZNF117, ZNF219, ZNF253, ZNF385D, ZNF391, ZNF436, ZNF438, ZNF460, ZNF469, ZNF521, ZNF540, ZNF547, ZNF550, ZNF57, ZNF589, ZNF608, ZNF692, ZNF704, ZNF75D, ZNF91, ZNRF3, ZP1, ZSWIM4

Column: 41467_2021_25614_MOESM3_ESM.xlsx-Supplementary_Data_8-Supplementary_Data_8
Caption: and also have the ability to regulate whole-body energy expenditure when modulated in the hypothalamus1**7**  Supplementary Data 1-11
Genes (153): ADCY3, ALDOA, ANKRD39, AP2S1, ARL3, AS3MT, ATP2A1, ATXN2L, BBC3, BCS1L, BRWD1, CALHM2, CASTOR2, CCDC146, CCDC171, CCDC9, CD2BP2, CDIPT, CDV3, CENPO, CERT1, CMPK1, CNNM2, CNOT9, CTDSP1, CWC22, CYP27A1, DHX34, DMWD, DNAJC27, EIF3C, EIF3CL, EML2, ERCC1, ETS2, FBXO46, FHIT, FKBP8, FOSB, FTO, GDF15, GDPD3, GIPR, GK5, GPATCH1, GPI, GPRC5B, GTF2IRD2, HIF1AN, HIRIP3, HSD17B12, IFI30, INO80E, IQCH, IQCK, IRX3, IRX5, ISYNA1, JUND, KCTD13, KCTD15, KIF22, KLHL26, KNOP1, LAMA3, LAT, LIN7C, LPCAT2, LSM14A, MAP2K5, MAPK3, MARK4, MEIS3, METTL15, MMP2, MVP, NDUFB8, NFATC2IP, NPC1, NPIPB12, NPIPB6, NPIPB8, NPIPB9, NT5C2, NUPR1, OPA3, PAGR1, PDE4C, PEPD, PGPEP1, PLCD4, POC5, POLK, POLR1G, POM121C, PPM1N, PPP1R13L, PPP4C, PRKD1, PRKD2, PRRT2, PTRHD1, RABEP2, RASA2, RBL2, RCC1L, RPGRIP1L, RTN2, SAE1, SEZ6L2, SFXN2, SGF29, SH2B1, SIX5, SLC1A5, SLC35D4, SLC68A1, SLF2, SMAD3, SNRPD2, SPNS1, SSBP4, STIL, STK36, SULT1A1, SULT1A2, SYMPK, SYT15, TAOK2, TBC1D10B, TFDP2, TMBIM1, TMEM160, TMEM219, TRIM73, TTC39C, TTLL4, TUBA4A, TUFM, UBE2E3, UBXN2A, USP37, VASP, WBP1L, XPO6, YPEL3, ZBTB38, ZC3H4, ZFHX4, ZFP64, ZNF142, ZNF181, ZNF771

Column: 41467_2021_25614_MOESM3_ESM.xlsx-Supplementary_Data_8-Unnamed_3
Caption: and also have the ability to regulate whole-body energy expenditure when modulated in the hypothalamus1**7**  Supplementary Data 1-11
Genes (141): ACP1, ADCY3, ALDOA, ANKDD1B, APOBR, ASPHD1, ATP2A1, ATXN2L, C1QBP, CAMTA2, CASTOR2, CBLN1, CCDC146, CCDC171, CD19, CEBPA, CENPO, CEP131, CERT1, CHRNE, CLASRP, CLN3, CLN6, DHX33, DMWD, DNAJC27, DOC2A, DTNB, EFR3B, EIF3C, EIF3CL, ELL, EML2, FAM110C, FBXO46, FHIT, FOSB, FTO, GATAD2A, GCNT4, GDF15, GDPD3, GIPR, GPR139, GPRC5B, GRID1, GTF2IRD2, HIRIP3, HSD17B12, IFI30, IL27, INO80E, IQCH, IQCK, IQCN, IQGAP2, KCTD13, KCTD15, KNOP1, LAT, LPCAT2, LRRC25, MAP2K5, MAPK3, MFSD2B, MIS12, NCOA1, NFATC2IP, NLRP1, NPIPB12, NPIPB6, NPIPB7, NPIPB8, NPIPB9, NPTX1, NUP88, NUPR1, OPA3, PACRG, PAGR1, PDE4C, PDILT, PGPEP1, PIAS1, POC5, POLK, POLR1G, POM121C, PPP1R13L, PPP4C, PRKN, PTRHD1, RAB3A, RABEP1, RABEP2, RCC1L, RPAIN, RPTOR, RTN2, SBK1, SCIMP, SEZ6L2, SGF29, SH2B1, SH3YL1, SIX5, SKOR1, SMAD3, SNRPD2, SNTG2, SPAG7, SPDYE16, SPDYE5, SPNS1, SULT1A1, SULT1A2, SV2C, SYMPK, SYT15, TBX6, THUMPD1, TLCD3B, TLR4, TMC5, TMEM219, TOMM40, TRIM73, TTC17, TUFM, UBE2E3, UMOD, VASP, VMO1, XPO6, YPEL3, ZFHX4, ZNF232, ZNF48, ZNF594, ZNF71, ZNF771
